Paper: PMC3836776 (part 5 of 16)
Source: Rummagene, which extracts columns of genes from supplementary tables. Genes are given as human symbols even where the study used another organism, and not in the table's order.

Column: pone.0079886.s007.xlsx-Upregulated_miRNAs-Unnamed_118
Caption: **Data S7**  List of predicted targets of differentially regulated miRNAs using miRecords and Targetscan software. (XLSX)  Click here for additional data file
Genes (58): ACSL4, ARRDC3, ATP2B2, BAZ1B, BCL11B, C2orf42, C6orf47, CACFD1, CALML4, CFL2, CLPTM1L, CNNM3, DACH1, EPB41, FMR1, FNDC3B, G3BP2, GHR, GRK5, IFRD1, KCNMA1, KIAA0930, LSM2, MAP3K10, MAP3K9, MPPED2, MYOC, MYT1, NDEL1, NUP35, OGT, PHLDB1, PLAG1, PLAGL2, PLEKHH3, PPP1CB, PPP2R3A, PPP4R3A, PRPF40B, RAB11FIP4, RSBN1, SCMH1, SETD3, SINHCAF, SLC30A3, SLC31A1, SNX1, SORCS1, SWT1, TAF9B, TMEM129, TMEM255A, TPD52L3, UBR3, XKR8, YWHAZ, ZBTB9, ZNF25

Column: pone.0079886.s007.xlsx-Upregulated_miRNAs-Unnamed_119
Caption: **Data S7**  List of predicted targets of differentially regulated miRNAs using miRecords and Targetscan software. (XLSX)  Click here for additional data file
Genes (53): AFG1L, AP2A2, ATOSB, CBLB, CBLN2, CDK19, CHD9, CLCN4, DDX23, FEM1C, FZD3, GPBP1L1, GTF2I, HIRA, HMGA2, IGDCC4, KCNJ2, KIF21B, KLHL24, LRP8, MAPK3, MBNL1, MLLT6, MYO5A, MYRIP, MYT1L, NAP1L5, NAV1, NAV3, NEDD9, OCRL, OTUD4, PAPPA, PID1, PLPPR2, PNN, POLL, PSMF1, PSRC1, PTGER4, SEMA4F, SHOC2, SLC6A8, SMG7, TMEM132C, TRPM6, UBA6, USP46, YIPF4, ZBTB4, ZCCHC24, ZNF346, ZNF362

Column: pone.0079886.s007.xlsx-Upregulated_miRNAs-Unnamed_120
Caption: **Data S7**  List of predicted targets of differentially regulated miRNAs using miRecords and Targetscan software. (XLSX)  Click here for additional data file
Genes (55): ABR, ACBD3, AMOT, ATG16L1, ATP5PB, BCL11B, CHRFAM7A, CSMD1, CTBP1, DCAF4L1, DIAPH1, DTX2, FAM135A, FOXG1, HIPK2, HOXB4, KANSL1L, KCMF1, KCNE1, KDM5C, KPNB1, MAP3K3, MARK4, MBNL2, MSL2, NAA15, NAA40, NEUROG2, NF1, OSR1, PACSIN1, PAFAH1B1, PBRM1, PLAU, PPARGC1A, PRP4K, PTH, RANBP9, RASA1, RASL11B, RNF121, SEMA6D, SGMS1, SIX4, SOCS7, STAC, STAT5B, SURF4, SYP, TEAD1, TNKS2, TRPM6, USB1, ZMYND11, ZNF784

Column: pone.0079886.s007.xlsx-Upregulated_miRNAs-Unnamed_121
Caption: **Data S7**  List of predicted targets of differentially regulated miRNAs using miRecords and Targetscan software. (XLSX)  Click here for additional data file
Genes (56): ABRAXAS2, ABTB1, ADGRL1, BCL11B, BEGAIN, BMPR2, C9orf72, CABP7, CELF2, COPS7B, DIAPH1, DIXDC1, DPYSL3, DVL3, EYA1, F5, FOXP4, HOXC8, IRF5, LBR, LUC7L3, MDGA1, MYLIP, MYT1L, NEK9, NFIA, NFIB, NR2F2, PAFAH1B2, PALM2AKAP2, PRICKLE2, PTCH1, RAB15, RADX, RERE, RNF139, RSRC2, RTN1, SEMA5A, SLC4A10, SLC6A8, SLF2, SMAD5, SP6, SPTB, SRGAP2, STAG2, STC2, STX5, SWT1, TACC2, TBL1X, TET1, TMEM248, ZNF362, ZNF644

Column: pone.0079886.s007.xlsx-Upregulated_miRNAs-Unnamed_122
Caption: **Data S7**  List of predicted targets of differentially regulated miRNAs using miRecords and Targetscan software. (XLSX)  Click here for additional data file
Genes (55): AGO4, ANO1, AQP4, ARHGAP20, ARL1, CDIN1, CEP85, COL4A4, CORIN, CYLD, DDHD1, DGCR8, DLL1, DTNA, ELAPOR2, FBXL12, FGD5, GALNT1, GREM2, HAND2, IHH, IL1RAPL1, LAPTM4A, MECP2, MXI1, NANOS1, NCAM1, NEK4, NFIA, NKTR, NOVA1, NSD2, NTRK2, OLIG3, OTX2, PAK5, PC, PCGF2, PECAM1, PIGA, RAB22A, RAI1, RASL10A, RNF128, RUFY2, SATB2, SEC11A, SNAP91, SRC, SRGAP1, STK35, SYT9, UBE2Q1, ZDHHC6, ZNF740

Column: pone.0079886.s007.xlsx-Upregulated_miRNAs-Unnamed_123
Caption: **Data S7**  List of predicted targets of differentially regulated miRNAs using miRecords and Targetscan software. (XLSX)  Click here for additional data file
Genes (54): ANK3, ARID4B, BHLHE41, CHMP4C, CNOT6L, CREB3L2, CREBBP, DNAJC11, DNAJC27, DPP10, EDAR, FOXL2, GCC1, GHR, GK5, IL1R1, INSM1, KLHL24, LCLAT1, LGR4, LYRM2, MPPED2, MTHFR, NCK2, NFAT5, NFE2L1, NOVA1, NR3C2, OPA1, OPCML, PAPOLA, PCDHA5, PCGF5, PHTF2, PPP3CB, PTP4A1, RASA1, RNF111, RTL9, SATB2, SLC39A9, SLC9A6, SON, STAG1, STARD3NL, STX17, SUFU, TAOK2, TCEAL8, TULP4, UHMK1, ULK3, UNKL, ZNF148

Column: pone.0079886.s007.xlsx-Upregulated_miRNAs-Unnamed_124
Caption: **Data S7**  List of predicted targets of differentially regulated miRNAs using miRecords and Targetscan software. (XLSX)  Click here for additional data file
Genes (56): ACSL1, ADGRL2, AGO4, ARL8B, ASB9, ATP1B1, BCL2L15, BCL7A, BRD10, CASKIN1, CHD3, CHD7, COBL, DNM1, DYRK1A, EIF5A2, ELAVL2, ELMOD2, EML4, EXOC4, GREM1, IPO9, ITGB8, MED13, NAA50, NEUROD6, NFIB, NOVA1, NRCAM, NSD2, OR51E2, OTUD7B, PAK3, PBX3, PCDHA7, PDCD10, PPP2R2A, RAB5B, RGL1, RSRC2, RUNX1, SLC22A5, SLC25A16, SMAD2, SNAP91, SPRY4, SRGAP3, STAG2, SYN2, SYNGR1, TACC2, TGFA, TRPM6, ZCCHC2, ZDHHC18, ZNF148

Column: pone.0079886.s007.xlsx-Upregulated_miRNAs-Unnamed_125
Caption: **Data S7**  List of predicted targets of differentially regulated miRNAs using miRecords and Targetscan software. (XLSX)  Click here for additional data file
Genes (54): ABHD2, ATP6V1B2, B3GAT3, BTBD10, BTBD7, CBFA2T2, CDK14, CDV3, CLTC, CRY2, CUL5, DPP3, DPYSL5, DYNLL2, ENPP2, FAM135A, GRINA, HNRNPA3, HNRNPU, IBA57, ITCH, KAT2B, KBTBD2, KIF21A, LIN28B, MAPK10, MED13L, MS4A14, NKIRAS1, NLK, NMNAT2, NPAS4, OTUD4, PAFAH1B1, PFN2, PRR15L, PTPN9, RAB23, RNF43, RUNX2, SAMD5, SEMA4C, SFT2D3, SIRAL1, SLC35C1, SPAG4, SRGAP2, STAT5B, TEF, THRB, TMCC1, USP33, USP37, ZNF512B

Column: pone.0079886.s007.xlsx-Upregulated_miRNAs-Unnamed_126
Caption: **Data S7**  List of predicted targets of differentially regulated miRNAs using miRecords and Targetscan software. (XLSX)  Click here for additional data file
Genes (53): ABHD17B, ANKHD1, AP3S1, B4GALNT1, BCL2L1, C11orf24, C2CD2L, CHIC2, COL4A5, DMBX1, DPP4, EMSY, EYA1, FAM131B, FBXO30, FRMD4A, FZD1, GPR137, GSE1, HAS2, IGDCC4, INTS2, KIAA1549L, LRRN3, MAP1LC3A, MAPK7, MSL1, MXRA8, NBEA, NR3C1, OGN, OTX2, OXR1, PACSIN1, PAFAH1B1, PAPOLA, PCDHA1, PGM2L1, PHF20, RSRP1, SIRAL2, SLC25A23, SP1, STK24, TMEM101, TMEM47, TMF1, TTBK1, VPS37A, WDR89, WNK3, ZC3H6, ZNF629

Column: pone.0079886.s007.xlsx-Upregulated_miRNAs-Unnamed_127
Caption: **Data S7**  List of predicted targets of differentially regulated miRNAs using miRecords and Targetscan software. (XLSX)  Click here for additional data file
Genes (55): ARHGAP24, ASB15, ASIC2, ATPAF1, BCL2L2, CACFD1, CCND1, CCND2, CCNJ, CDCA4, CELF2, CREBL2, CYBB, DOCK3, E2F3, EBF3, GAP43, GRM2, HIF1AN, IRF2, KANSL1, KCNJ2, KPNA3, MACO1, METTL6, MEX3A, MMP11, NALF2, NAV1, NRP2, ORC5, PAK5, PALM2AKAP2, PCDH19, PCDHA10, PHF20L1, PTPRF, RGMA, RSPO2, RWDD4, SAMD8, SEMA4B, SETD5, SHISA2, SIAH1, STK39, STX17, SWT1, SYAP1, TACC2, TMEM242, TNFAIP1, TNRC6B, UBE2W, ZCCHC2

Column: pone.0079886.s007.xlsx-Upregulated_miRNAs-Unnamed_128
Caption: **Data S7**  List of predicted targets of differentially regulated miRNAs using miRecords and Targetscan software. (XLSX)  Click here for additional data file
Genes (56): ABCB9, AFF3, ANK3, ARHGAP20, ATP6V1B2, CCK, CELF2, CLCN6, DPF2, DPYSL5, DSC2, EIF3J, F8, FBXL16, FMNL2, FOXN2, GPATCH8, HOOK3, HTRA3, INO80, MASTL, MB21D2, MIDEAS, MOB1B, MYLK4, NR4A3, OPN3, PARP8, PBX3, PCDHA12, PHYHIPL, PLEKHA3, PLEKHH1, PLOD2, PRICKLE2, RAP2C, RGMA, RNF144A, SARM1, SHTN1, SLC25A20, SMARCC1, SNX16, SSH2, SWT1, TADA3, TARDBP, TMEM68, TMTC2, TNFSF15, TRIM3, TSLIG3A, VMP1, ZCCHC2, ZNF217, ZNF575

Column: pone.0079886.s007.xlsx-Upregulated_miRNAs-Unnamed_129
Caption: **Data S7**  List of predicted targets of differentially regulated miRNAs using miRecords and Targetscan software. (XLSX)  Click here for additional data file
Genes (55): AGO4, ALCAM, ARHGEF3, ARK2N, C6orf89, CDC42SE1, CELSR2, CTDSPL, DIAPH2, DPP10, DPP3, DRD1, EFNA5, ENPP4, FAM43A, FN1, FUBP3, GLG1, IGF2BP1, KLF12, LIN28B, MYEF2, MYH4, NKIRAS1, NTN4, OTUD5, PCDHA13, PCF11, PCGF2, PGM2L1, PHLDB2, PI4KB, PIP4P1, PLEKHA1, PLGLB1, PM20D2, PPP3CA, PPP6C, PTEN, RNASEH2C, RNF38, RTL9, SARM1, SLC2A13, SMARCD2, SMG1, STARD13, TCF12, TGIF1, TNS3, TP53INP2, UNK, ZBTB47, ZNF207, ZNF800

Column: pone.0079886.s007.xlsx-Upregulated_miRNAs-Unnamed_130
Caption: **Data S7**  List of predicted targets of differentially regulated miRNAs using miRecords and Targetscan software. (XLSX)  Click here for additional data file
Genes (55): ACVR2A, ADAMTS18, ALDOC, AMMECR1L, APLN, ARRDC3, ATRX, CCSER2, CD47, CELF6, DDX52, DENND1B, DTX2, EEF2K, EIF5A2, ENAH, FGF12, FZD7, H2AZ1, HTR2C, IL13, INTS2, ITGA10, KCNA4, KPNA3, MED13, MUC21, NREP, OSR1, PAPOLG, PCDHA2, PCGF5, PEX12, PITPNA, PITPNM2, PLGLB2, PLOD2, PTPRF, RABGEF1, RARG, SDF2, SEMA6D, SINHCAF, SLC16A14, SOX11, SS18L1, TAB3, TENT2, TMEM129, TMEM255A, TP53I11, TTBK1, USH1G, XRN1, ZNF512B

Column: pone.0079886.s007.xlsx-Upregulated_miRNAs-Unnamed_131
Caption: **Data S7**  List of predicted targets of differentially regulated miRNAs using miRecords and Targetscan software. (XLSX)  Click here for additional data file
Genes (55): ANK2, CCND2, CD200R1, DUSP16, DYRK1A, ENPP5, FBXL12, FBXW7, FNDC5, FOXQ1, GALNT1, GPX1, HEMK1, HIC2, HR, INPP5A, KAT6A, KREMEN1, MAFA, MOCS1, MYO5A, NACC1, NDFIP2, NXPE3, PCDH18, PCDHA3, PCDHA8, PDAP1, PDCD10, PELI2, PHF3, PHTF2, PIANP, PMP22, PNN, POLM, PPP1R14B, PRKD1, PTGER4, PURB, RGS3, RNF111, ROBO1, SLC17A7, SLC35G1, SOX4, SUMO1, SYNJ2BP, TWIST1, UBTF, UCN2, USP1, VWA1, ZBTB38, ZNF800

Column: pone.0079886.s007.xlsx-Upregulated_miRNAs-Unnamed_132
Caption: **Data S7**  List of predicted targets of differentially regulated miRNAs using miRecords and Targetscan software. (XLSX)  Click here for additional data file
Genes (54): AGO4, ANK3, CASP2, CD24, CLPB, DAZAP2, DHFR, DLG4, DPYD, DUSP4, FAF2, FAM168A, FBXO33, FRS2, HIF1A, ITCH, ITPR1, KCNJ2, KDSR, L2HGDH, LRRC4, MBNL1, MCU, MNT, MTA2, OPA1, PCDHA5, PCDHA6, PDCD10, PDE4B, PKP2, POM121, PPP2R5C, PPP6C, PRM1, RAB22A, RAP1A, RBM24, RGS3, RTL3, SASH1, SEMA6D, SIN3A, SMAD7, SOX6, SYS1, TAMALIN, TNKS2, TUSC2, USP4, VEZF1, WASF2, WWC1, YWHAZ

Column: pone.0079886.s007.xlsx-Upregulated_miRNAs-Unnamed_133
Caption: **Data S7**  List of predicted targets of differentially regulated miRNAs using miRecords and Targetscan software. (XLSX)  Click here for additional data file
Genes (53): BNC2, CACNB1, CCDC88A, CHD7, CPD, CPOX, DYRK1A, ERF, FAM117B, FOXO1, FRMPD4, HNRNPA2B1, HOXA10, HTR4, JAG1, LAMP2, LSM12, MAP3K9, MAPRE1, NAT2, NEDD4L, OPA1, PCDHA5, PCDHA6, PCDHA8, PDIK1L, PJA2, PLEKHH1, PMEPA1, PPP1R16B, PRMT8, PUM1, RAB11FIP4, RAP2A, RDH10, RELN, RETREG1, SKIDA1, SLC46A3, SOWAHA, SP6, SUMF1, USF2, VCL, WDFY1, WFDC3, WNK3, WRNIP1, WWTR1, ZBTB26, ZCCHC24, ZFPM2, ZNF436

Column: pone.0079886.s007.xlsx-Upregulated_miRNAs-Unnamed_134
Caption: **Data S7**  List of predicted targets of differentially regulated miRNAs using miRecords and Targetscan software. (XLSX)  Click here for additional data file
Genes (52): APP, AQP1, BICD2, BRCA2, CDK14, COL12A1, CTDSPL2, DCAF7, DCUN1D3, DNAJB5, DRD1, DZIP1, EGLN3, ESS2, FAM234B, FIGN, FRK, GPR137, GSK3B, HACD2, HSPG2, IGFBP5, JPH1, KIF19, KIF3C, LIPG, LMNB1, MAP3K4, MCL1, MTPN, MYO19, NHS, NR2C2, OPA1, OTUD4, PCDHA3, PCDHA7, PLAGL2, PSME3, QTMAN, RAC1, RAD23B, RHBDL3, RNGTT, SAR1A, SLC6A8, SP8, TAF4, TRAK2, TUT7, YPEL4, ZNF512

Column: pone.0079886.s007.xlsx-Upregulated_miRNAs-Unnamed_135
Caption: **Data S7**  List of predicted targets of differentially regulated miRNAs using miRecords and Targetscan software. (XLSX)  Click here for additional data file
Genes (52): ABCB9, ARHGAP28, ARHGEF12, CCDC88A, CCNT2, CFL2, COL24A1, CTNND2, DPYSL2, DPYSL5, DUSP3, E2F5, FCRLB, GABRA4, GRIA1, HCN4, HNF1B, ICOS, IGF1, IGFBP3, KCNK10, KCTD11, KIF21A, KLHL42, LSM11, MCMBP, MTUS2, NTN4, OSBPL8, PAK6, PATL1, PCDHA2, PCDHAC2, PHF20, PLPPR4, PTEN, PURB, RNF38, SH3PXD2A, SLC32A1, SNN, SPTY2D1, ST8SIA2, SYS1, TMEM182, UBE2A, VCPIP1, WEE1, ZDHHC9, ZFP91, ZNF644, ZNRF1

Column: pone.0079886.s007.xlsx-Upregulated_miRNAs-Unnamed_136
Caption: **Data S7**  List of predicted targets of differentially regulated miRNAs using miRecords and Targetscan software. (XLSX)  Click here for additional data file
Genes (53): ACTN4, ADRB2, ARRDC3, ATOSB, ATXN1, CAMTA1, DCP2, E2F6, EPHA4, FAM13C, FMR1, GALNT17, GNAT1, GRM5, HIF1AN, HOXA1, IL11, IRF1, KIAA0040, KIAA1755, KLHL24, KLHL25, LHX4, LRATD2, LRIG1, MEN1, MYO18A, NCEH1, NFIB, NONO, NSG1, NUFIP2, PAK2, PCDHA10, PCDHA13, PEX5L, PHF20L1, PTGER4, PTPN3, PWWP3B, QKI, RFX6, RNF139, RUNX2, SORBS2, SRRM2, SYTL4, TRMT5, TTC1, UST, ZNF618, ZNF664, ZNF75D

Column: pone.0079886.s007.xlsx-Upregulated_miRNAs-Unnamed_137
Caption: **Data S7**  List of predicted targets of differentially regulated miRNAs using miRecords and Targetscan software. (XLSX)  Click here for additional data file
Genes (52): ACSBG1, AEBP2, ANKRD13C, ANKRD23, ARMC1, C9orf152, CLIP1, CNOT8, COL24A1, DDX3X, DENND5A, EBF3, EDEM3, EGLN2, EN2, EOGT, ERLIN2, FAM13B, GEMIN8, GMFB, GRHL3, KIF3B, KLF4, KPNA1, LIN28B, LRRC7, NAA15, NAPEPLD, NCOA5, PAPPA, PCDHA12, PGM2L1, PHLPP2, PHYHIPL, PRPF40A, PRR15L, PTGIS, RAB10, RUNX1T1, SCN4B, SKP1, SLC5A3, SRSF10, STAG1, TAGLN2, TMEM131L, TRIB3, UBE2H, UTP14C, WDR45B, XKR8, ZFHX3

Column: pone.0079886.s007.xlsx-Upregulated_miRNAs-Unnamed_138
Caption: **Data S7**  List of predicted targets of differentially regulated miRNAs using miRecords and Targetscan software. (XLSX)  Click here for additional data file
Genes (48): AKAP6, ARHGEF17, ATP2B2, B4GALT1, CASP7, CPEB4, DDX6, DENND6A, DFFA, EDA, EFHD2, EOGT, EXOC5, GPR132, GPR62, HAO1, KCNA1, KPNA4, KSR1, LHX6, LRRN1, MAP2K1, MMP11, MPPED2, MYO1D, NFE2L1, NLGN2, NSMCE2, PCDHA13, PCDHAC1, PCMTD1, PDLIM5, PHTF2, PI4KB, PPP3R1, PTPN3, RAB11FIP2, RALA, SNRK, SNX16, STK3, TBKBP1, TMEM168, TRA2B, TRAM1, TSTD2, UBE2W, USP31

Column: pone.0079886.s007.xlsx-Upregulated_miRNAs-Unnamed_139
Caption: **Data S7**  List of predicted targets of differentially regulated miRNAs using miRecords and Targetscan software. (XLSX)  Click here for additional data file
Genes (51): ACVR2A, ADGRE2, API5, ARHGEF15, ARK2C, ATP6V1A, CCND1, CCSER2, DIP2A, DISP2, DKK1, EGR3, EHD3, FGF2, FLNA, FZD4, GID4, GJA1, HEXIM2, KCNK2, KSR2, LRP6, LYRM7, LYSMD3, MAPK6, NSMCE2, OLFML3, ONECUT2, OTUD4, PCDHA3, PKD2, PLAG1, PPP4R3A, RAB1B, RAB2A, RALGPS1, RCHY1, RETREG1, RFX6, SCAF4, SEMA6D, SF3A3, SLC39A13, STC1, TCERG1L, TENM4, UBQLNL, UTP25, ZFHX3, ZFP36L2, ZNF512B

Column: pone.0079886.s007.xlsx-Upregulated_miRNAs-Unnamed_140
Caption: **Data S7**  List of predicted targets of differentially regulated miRNAs using miRecords and Targetscan software. (XLSX)  Click here for additional data file
Genes (53): ADGRB3, AGO1, ARHGAP24, ATF7IP, BAG5, CACNA1E, CDX2, CEP57, CREBRF, CRISPLD2, CWF19L1, DELE1, DKK2, DPP6, ESCO1, FBXW7, FCHO2, HIPK1, LARP1, LOXL3, LUC7L3, MADD, MALT1, MECP2, MEIS2, MNT, NANOS1, NSG2, PATL1, PCDHA4, PGM2L1, PKIA, PNN, PPFIBP2, PPP3R1, PPP4R3B, PRTG, PWWP3B, RAI14, RANBP3, RTF1, SH3PXD2B, SHISA9, SIRPA, SIX4, SLC7A2, SLC8A3, SNRK, SOX4, SULF1, TEAD1, TSHZ3, VEZF1

Column: pone.0079886.s007.xlsx-Upregulated_miRNAs-Unnamed_141
Caption: **Data S7**  List of predicted targets of differentially regulated miRNAs using miRecords and Targetscan software. (XLSX)  Click here for additional data file
Genes (51): ADAM11, ADGRL1, AGO3, ANKRD50, ANXA2, APBB3, ARK2N, ATP2A2, ATP5MC2, BAZ2B, CERS2, CHST3, CREBBP, DDIAS, DUSP10, DYRK2, EOGT, ESR1, FEZF2, FOXO4, GNAI2, GPR85, HMGB1, ITGA2, MDGA2, NPAS2, NPTXR, PAPPA, PCDH9, PCDHA5, PKN2, PPP6C, PRDM1, PRR15, RAB5B, RAP2A, RAP2C, RGS3, SATB1, SLC30A3, SMAD2, SNTB2, SPRED1, SREK1IP1, STK35, THRB, TM9SF4, VPS36, ZCCHC24, ZNF609, ZNFX1

Column: pone.0079886.s007.xlsx-Upregulated_miRNAs-Unnamed_142
Caption: **Data S7**  List of predicted targets of differentially regulated miRNAs using miRecords and Targetscan software. (XLSX)  Click here for additional data file
Genes (49): AGO4, AP3S2, APBA1, BCL11A, BNC2, BRMS1L, CCNL1, CCNP, CD4, CHL1, CNEP1R1, CTNNBIP1, EEF1A1, EPC2, FNDC5, G3BP2, HOXA3, HOXC5, HYCC2, ITPR1, LENG8, LRATD2, MAP2, MORF4L1, MPPED2, NGEF, NSMCE2, PCDHA6, PHETA2, PKNOX1, PLAG1, PRMT8, PURG, RALB, RASL12, RNF4, SMARCA2, SMC1A, SSR1, TMEM263, TRAPPC10, TRMT10B, TTL, UNC5B, USP46, VIM, WNK3, YWHAB, ZHX3

Column: pone.0079886.s007.xlsx-Upregulated_miRNAs-Unnamed_143
Caption: **Data S7**  List of predicted targets of differentially regulated miRNAs using miRecords and Targetscan software. (XLSX)  Click here for additional data file
Genes (49): ACAN, ARHGEF15, ARID4A, ARPIN-AP3S2, BHLHE22, BRPF3, CACNA1C, CFL2, EFNB3, ELOVL4, ENTREP3, EPHA4, FNDC3B, GNG2, GRIK2, HACD2, HS6ST3, IGFBP5, IL1A, ITGAX, KIF1B, KSR2, LIN28A, MBNL3, MFN2, MYB, NANOS1, NRBF2, OXSR1, PAK6, PCDHA6, PLAGL2, PPP1R3D, RBM24, RLIM, RTN4, SCAMP5, SLC16A9, SMG7, SRGAP3, ST8SIA2, TMEM115, TRIM44, UBE2Q2, ZBTB18, ZBTB9, ZIC1, ZNF512B, ZNF879

Column: pone.0079886.s007.xlsx-Upregulated_miRNAs-Unnamed_144
Caption: **Data S7**  List of predicted targets of differentially regulated miRNAs using miRecords and Targetscan software. (XLSX)  Click here for additional data file
Genes (49): ADCY9, AFG1L, ARF5, ARMH3, BRWD3, CAMK2D, CBFA2T3, CCNG1, CCSER2, CHIC2, CHST7, DTNA, EPHA2, EPHA3, FAM110B, FGD5, GAD1, HIF1AN, IGF2BP1, IKZF4, IMPDH1, LONRF1, MAF, MGA, MLEC, NAV2, NECTIN1, PAXIP1, PDK4, PLS1, PPP6C, PRTG, PURB, RAPGEF2, RET, RNF141, RNF2, RTL3, SEMA4C, SNAP25, TEAD1, THRB, TPSD1, TSHZ3, TSPAN2, UBR1, URB2, ZBTB20, ZIC4

Column: pone.0079886.s007.xlsx-Upregulated_miRNAs-Unnamed_145
Caption: **Data S7**  List of predicted targets of differentially regulated miRNAs using miRecords and Targetscan software. (XLSX)  Click here for additional data file
Genes (48): ABCB10, AMD1, BSN, CACNA1E, CSNK2A2, DEK, DELE1, EIF4H, EPHA4, FAR1, FOXF2, GABRB2, HOXA9, IGF2R, JAZF1, KCNE1, LPCAT3, LRP3, MAP2K3, MAP3K2, MBTPS2, MLEC, NOVA1, NSRP1, PAX2, PLAG1, POLQ, PPME1, PURB, RAB10, RGS4, ROCK1, SEC24A, SEMA6D, SGMS1, SMARCC1, SORCS1, SREK1IP1, TCEAL8, TGIF1, TRPV3, UBE2D3, WAPL, ZHX2, ZNF148, ZNF362, ZNF687, ZNF697

Column: pone.0079886.s007.xlsx-Upregulated_miRNAs-Unnamed_146
Caption: **Data S7**  List of predicted targets of differentially regulated miRNAs using miRecords and Targetscan software. (XLSX)  Click here for additional data file
Genes (48): ABAT, ADM, ATG7, BCL9L, BEAN1, BRWD1, BTAF1, CACNB2, CAPZB, CCPG1, CNTN4, CTCF, DIPK2A, EGLN3, EIF4B, ERCC6, ERO1A, FAM91A1, GCNT1, GREB1, LONRF1, LRATD2, MEX3C, MFAP3L, MMP24, MTFR1L, NAP1L3, PDCD4, PGM2L1, PLCG1, PPARA, PRKCE, RAB11FIP1, RAB11FIP2, RNF125, RYBP, SCUBE3, SMOC2, SPOP, TAB3, TGM3, TIA1, TRAF3, TRAPPC8, TSPAN14, ZNF362, ZNF777, ZXDC

Column: pone.0079886.s007.xlsx-Upregulated_miRNAs-Unnamed_147
Caption: **Data S7**  List of predicted targets of differentially regulated miRNAs using miRecords and Targetscan software. (XLSX)  Click here for additional data file
Genes (44): AGL, CD44, CELF2, CHST11, CLMP, CPEB2, DDX6, DENND10, ETNK2, FBXL17, FGD5, FOXD1, FOXL2, GAS7, GCC2, GRIK2, IL18RAP, JADE1, KBTBD2, LAMP3, MOB1B, MPHOSPH9, NPAS3, NSMF, PDIK1L, PLAGL2, PPP2R2A, PTPN9, RAI14, RBMS1, RELCH, RFX6, RLIG1, RNF38, SAMD4B, SH2D4B, SLC35A1, SNX16, TCF12, TCF7L1, TEAD1, TRAF3, VPS25, ZXDB

Column: pone.0079886.s007.xlsx-Upregulated_miRNAs-Unnamed_148
Caption: **Data S7**  List of predicted targets of differentially regulated miRNAs using miRecords and Targetscan software. (XLSX)  Click here for additional data file
Genes (48): AEBP2, AHCYL2, AHDC1, ARK2N, C6orf62, CCPG1, CDH9, DIXDC1, FBXL3, FGFR3, FHIP2B, FSD1L, GNE, GREM2, IP6K1, KIF3C, LSM11, MIER1, MRPL18, NFAT5, NKX2-3, NOVA1, NSD2, OLR1, PDK4, PGAP2, PLAG1, PPP3CA, QRICH2, RAP2C, RNF11, RNF38, RTN4, SLC38A9, SMOC2, SNX16, SP1, SRCIN1, TEX2, TIMP3, TOR1B, VCF1, VCL, ZBTB10, ZBTB9, ZNF148, ZNF367, ZNF629

Column: pone.0079886.s007.xlsx-Upregulated_miRNAs-Unnamed_149
Caption: **Data S7**  List of predicted targets of differentially regulated miRNAs using miRecords and Targetscan software. (XLSX)  Click here for additional data file
Genes (49): AKIRIN1, ARHGAP21, ARL3, AZIN1, BCAS2, CCDC102A, CEACAM7, CEP120, CFAP263, CHIC1, DCUN1D3, DPYSL2, DPYSL3, DUSP10, EIF4H, FCHSD2, FEM1C, FGF2, HOXA10, KHSRP, KPNB1, LCORL, MEIS2, MMD, NSD3, NSG1, ORMDL2, PALS1, PFN2, PHETA1, PPP3CA, PPP3R1, PRTG, RAP2C, RASL12, RNF38, RPS6KA1, SIRAL2, SLC22A23, SLITRK3, SNX27, SPPL3, SRGAP3, SSH2, STC1, TIMP2, VEGFA, XKRX, YTHDF3

Column: pone.0079886.s007.xlsx-Upregulated_miRNAs-Unnamed_150
Caption: **Data S7**  List of predicted targets of differentially regulated miRNAs using miRecords and Targetscan software. (XLSX)  Click here for additional data file
Genes (48): ABCD1, ARID1B, ASXL1, BLOC1S5, C1orf21, CFL2, CHML, CHUK, CPEB4, DHX57, DLGAP4, DTNA, ELOF1, F2RL2, FAM135A, FNBP4, FNDC3B, GRIN2B, HOXA1, HOXA5, IGF2BP1, KIF1B, LBH, LRRK1, MEIS2, NRG3, OTUD4, PLPPR4, PPP1R21, PPP6C, QKI, RAB3B, RBM24, RDH10, RGS4, RNF38, S100PBP, SGCD, SLC30A4, SOCS3, SUSD6, TAB3, TGIF1, TIPARP, TTL, ULK1, USP8, WNT5A

Column: pone.0079886.s007.xlsx-Upregulated_miRNAs-Unnamed_151
Caption: **Data S7**  List of predicted targets of differentially regulated miRNAs using miRecords and Targetscan software. (XLSX)  Click here for additional data file
Genes (48): ABCA1, AP2S1, ATP2A2, BDNF, CBFA2T3, CBFB, CCNJ, CEP120, CHURC1, COL24A1, DICER1, DLX1, DMXL2, DNAAF9, EIF5A, ENPP5, ESRRG, EXOC5, FAM131B, FHIP2B, GAP43, HSPA13, KCNK3, KLHL42, LCOR, LCORL, LMBR1, LUZP1, MYBL2, N4BP1, NUP153, OXR1, PAFAH1B2, PAX3, PPTC7, PRRG1, RAB5C, RET, RSBN1, SP6, SPRY2, TBC1D15, TGFBI, TLL2, TLX1, TMEM230, USP46, ZFYVE28

Column: pone.0079886.s007.xlsx-Upregulated_miRNAs-Unnamed_152
Caption: **Data S7**  List of predicted targets of differentially regulated miRNAs using miRecords and Targetscan software. (XLSX)  Click here for additional data file
Genes (48): AAK1, ADIPOR2, AGO2, ARHGEF15, ATP11C, BCL11B, BCL2L11, BDNF, CDC25A, CEP120, CHIC1, CNBP, CREBRF, CYP26B1, ELAVL3, FAM53C, FBXW7, GGA3, KCNS2, KLHL28, LHX6, LIMD2, LRATD2, MEIS2, MIER3, MYOZ1, NKPD1, NR3C1, PAFAH1B1, PAPSS1, PTPN3, RBBP5, RBM25, RCN2, RETREG3, RGS4, RSPO3, SINHCAF, SLC10A3, ST8SIA2, STK40, TGFB3, TLL1, TLL2, TNFSF11, TRIT1, WASF1, ZNF282

Column: pone.0079886.s007.xlsx-Upregulated_miRNAs-Unnamed_153
Caption: **Data S7**  List of predicted targets of differentially regulated miRNAs using miRecords and Targetscan software. (XLSX)  Click here for additional data file
Genes (48): AGFG1, APBB2, BDNF, BNC2, C9orf40, CACUL1, CC2D1A, CCNE1, CD200R1, CNTN2, DDAH1, DGKZ, ELL, ERG, FASLG, FBXL2, GPD1, HK1, ITGA2, KDM6A, KLHL42, LSM11, LUZP1, MECP2, MICU3, MTURN, NAA30, NPR3, NTN4, PAK3, PAWR, PCMT1, PHAF1, PPARA, PRTG, PTPN14, PTPN4, REEP1, RHOB, RNF125, RUNX1T1, SLC22A23, SP8, SUFU, TAF4, UBE2W, YWHAG, ZNFX1

Column: pone.0079886.s007.xlsx-Upregulated_miRNAs-Unnamed_154
Caption: **Data S7**  List of predicted targets of differentially regulated miRNAs using miRecords and Targetscan software. (XLSX)  Click here for additional data file
Genes (48): AFG1L, BDNF, CALR, CBL, CFL2, CNTNAP1, CPEB2, DCX, ESR1, FBXL12, GPM6A, HNRNPF, HOXA1, IPPK, MAK, MAMDC2, MBD5, METAP2, MEX3D, MTMR10, NDRG3, PALM2AKAP2, PCDH1, PKIA, POM121, PPP4R2, PURB, RAP2C, RARB, RBPMS2, RNF38, RNF44, RUNX1T1, SEMA4C, SLAIN2, SLC20A1, SPRED1, SREK1IP1, SV2B, TAOK2, TMEM255A, TMPO, TSPAN33, VAMP1, VGLL3, ZBTB47, ZNF217, ZYX

Column: pone.0079886.s007.xlsx-Upregulated_miRNAs-Unnamed_155
Caption: **Data S7**  List of predicted targets of differentially regulated miRNAs using miRecords and Targetscan software. (XLSX)  Click here for additional data file
Genes (47): ACVR2B, ARHGAP12, BDNF, CAMKK2, CDC25A, CREB1, DMTF1, DUSP10, DYRK2, FGF11, FIGN, HEXA, KLF12, LCORL, LRRTM2, MECP2, MED13, MINPP1, MORF4L2, NAA60, NDST1, PAM, PANK3, PDE3B, PHTF2, PKP4, PLCB4, RAB11FIP1, RAB15, RALY, RAPH1, RDH10, RNF38, RTL3, RUNX1T1, RYBP, SIAH2, SPOPL, SREK1IP1, TGFB3, TLCD3A, TRMT5, WASF2, ZFP91, ZMPSTE24, ZNF608, ZNFX1

Column: pone.0079886.s007.xlsx-Upregulated_miRNAs-Unnamed_156
Caption: **Data S7**  List of predicted targets of differentially regulated miRNAs using miRecords and Targetscan software. (XLSX)  Click here for additional data file
Genes (47): ACOX1, AMFR, BCL2, CABP7, CASZ1, CREBBP, DCUN1D3, DHX57, ENAH, FIGN, HNRNPDL, HP1BP3, HYOU1, IKBKE, LIN54, MEIS2, MFAP1, MTMR3, NAV1, NDUFA5, NEDD9, NFAT5, OSBPL8, PCDHA12, PDZD2, PLEKHH1, PTPRO, RAP2C, RIMS3, RNF182, RNF38, RYBP, SCRN1, SEC11A, SLC26A4, STX1B, SUMF1, TJP1, TMCC2, TNFAIP1, TSHZ1, TTL, UBE4A, WDR26, ZFHX3, ZNF282, ZNF654

Column: pone.0079886.s007.xlsx-Upregulated_miRNAs-Unnamed_157
Caption: **Data S7**  List of predicted targets of differentially regulated miRNAs using miRecords and Targetscan software. (XLSX)  Click here for additional data file
Genes (47): ABHD2, ATG9B, ATP2A2, CBX1, CDH6, CHAC1, CRY2, CSNK1G3, ELMOD3, FAM234B, FOSB, GPR82, HOOK3, HUNK, ID4, LIN54, LSM11, MEIS2, MRC1, NAPEPLD, NFKB1, NGEF, NHS, NOVA1, OSR1, PAPPA, PARP16, PELI1, PIP5K1A, PLXNA1, PPP6R2, PTP4A1, RAPGEF4, RFX6, RGMA, RORA, RSPO3, SH3TC2, TMED2, TMUB1, TRIM39, UBE2R2, VAPB, YPEL3, YWHAQ, ZDHHC7, ZER1

Column: pone.0079886.s007.xlsx-Upregulated_miRNAs-Unnamed_158
Caption: **Data S7**  List of predicted targets of differentially regulated miRNAs using miRecords and Targetscan software. (XLSX)  Click here for additional data file
Genes (47): ACSL3, AGPAT4, ATP6V1G1, BNC2, BPTF, CCT2, CD200R1, CDC50A, CDH2, CPEB2, CPLX2, CSNK1G3, DMTF1, FGF7, FMNL3, GABRA1, GCC1, IGFBP5, KAT2B, MRC1, MTMR3, NPAS3, NRK, PDGFRA, PEX12, PLS1, PPP4R3B, RAB34, RASL11B, RETREG2, RNF38, RSRP1, RTN4, RUNX1T1, SATB2, SEMA6D, SGMS2, SOCS4, SOX11, SYNDIG1, TGFBR1, TGIF1, TNNI1, YPEL4, ZCCHC2, ZNF207, ZNF740

Column: pone.0079886.s007.xlsx-Upregulated_miRNAs-Unnamed_159
Caption: **Data S7**  List of predicted targets of differentially regulated miRNAs using miRecords and Targetscan software. (XLSX)  Click here for additional data file
Genes (46): ACBD5, ATG16L1, BRMS1, CADM2, CBL, CDH2, COL12A1, COL2A1, DAB2IP, DHX40, ELOVL5, EZH1, FKBP1A, GAS7, GDPD1, HDGF, IKZF4, JADE1, KRTAP10-9, MAP1A, MAP3K5, MRPL12, NFIA, NKIRAS1, NPTXR, PAG1, PIM2, PITPNM2, POM121, RAP2C, RB1, RNF38, RTL3, RUNX1T1, SEMA6D, SERBP1, SIPA1L3, SLAMF6, SOBP, SUCLA2, TESK2, TIMP2, TNPO1, TOX, TRIM36, TRMT5

Column: pone.0079886.s007.xlsx-Upregulated_miRNAs-Unnamed_160
Caption: **Data S7**  List of predicted targets of differentially regulated miRNAs using miRecords and Targetscan software. (XLSX)  Click here for additional data file
Genes (47): ACVR2A, BTBD7, CDC25A, CDKN1A, CDKN2AIP, CLASRP, CUEDC1, DAZAP2, DLX3, DLX4, EIF5A2, FNDC3A, GOLGA1, GOLGA8A, HOXA1, IMPDH1, INHBB, ITGB8, KRTAP10-2, LHX6, MED14, MYO5A, NAV1, NR5A2, NTN4, NUAK1, PCDHA8, PIP5K1B, POLH, PPCS, PTGR3, RALGPS1, RBBP7, RIMS4, RNF38, RUNX1T1, SEMA6D, SP8, SPTSSB, TMED9, TMEM120B, TOMM22, UBTF, VANGL2, ZBTB2, ZFHX4, ZFP91

Column: pone.0079886.s007.xlsx-Upregulated_miRNAs-Unnamed_161
Caption: **Data S7**  List of predicted targets of differentially regulated miRNAs using miRecords and Targetscan software. (XLSX)  Click here for additional data file
Genes (44): ABCB9, AHCYL2, ARID4A, ATXN1, CALCR, CCKBR, CCNJL, CDC14A, CHIC1, CLDND1, CPEB1, CREB5, DAZAP2, DNAJA3, ELAVL3, GAS7, HAPLN1, HOXB5, HSPB8, MAF, MBNL1, MEIS2, MITF, MNT, MRPL17, OXR1, OXSR1, PCCA, PHTF2, PLAG1, RGL1, RNF38, RYBP, S1PR3, SH3BP5, SINHCAF, SYS1, TAF5, TET2, TMEM86A, TOP1, TRERF1, URI1, ZNF629

Column: pone.0079886.s007.xlsx-Upregulated_miRNAs-Unnamed_162
Caption: **Data S7**  List of predicted targets of differentially regulated miRNAs using miRecords and Targetscan software. (XLSX)  Click here for additional data file
Genes (45): AGFG1, APBB2, ARHGAP44, ARMC8, BPTF, CHURC1, CLCN5, CPEB2, CTTNBP2NL, DDX6, DEK, DONSON, ENPP5, FNDC3B, GAS7, GIGYF1, KLF9, LHFPL4, LRRC3, LRRC55, MAP3K9, NBEA, NRK, NTNG1, PCSK6, PLPP6, POLR3A, PPP6R2, PRKACB, RAB22A, RASGRF1, RHOC, RNF38, SATL1, SGSM1, SIPA1L2, SOWAHC, SPIRE1, STOX2, TFE3, TGIF1, TNFSF11, TP53INP2, TSHZ3, UBE2E1

Column: pone.0079886.s007.xlsx-Upregulated_miRNAs-Unnamed_163
Caption: **Data S7**  List of predicted targets of differentially regulated miRNAs using miRecords and Targetscan software. (XLSX)  Click here for additional data file
Genes (47): AKNA, ASB8, BCAT1, CAPRIN1, CLSTN2, COG3, DDX17, DDX3X, DLST, DMBX1, DPYSL5, EBF3, FRAS1, GRK6, HSPB8, LRRN3, LSM11, MAML1, MBNL2, MED8, NAPEPLD, NLK, PCDHAC1, PDE4B, PLCB1, PNRC2, POU4F2, PTPN3, RALB, RNF128, SERBP1, SINHCAF, SKIDA1, SMAP2, SMARCE1, SPOCK3, SSX2IP, TENT4B, UBE2NL, UBE2Q2, ULK1, USP32, USP46, ZBTB10, ZKSCAN1, ZNF148, ZNF512B

Column: pone.0079886.s007.xlsx-Upregulated_miRNAs-Unnamed_164
Caption: **Data S7**  List of predicted targets of differentially regulated miRNAs using miRecords and Targetscan software. (XLSX)  Click here for additional data file
Genes (46): ABR, ARHGAP1, CDC25A, CEP120, CLASRP, COG5, CTDSPL2, DOLPP1, EIF4A2, FARP1, FNBP1L, FZD4, KBTBD8, KLHL5, KRT9, LIMK1, LMO3, LSM11, MAGI1, MED29, NCKAP1, NLN, NTRK3, PDGFRA, POMT2, PPARGC1A, PTK2B, RAI2, RNH1, SESN1, SFSWAP, SH2B3, SIK2, SLC13A3, SMARCC2, SOCS4, STIMATE, TMEM200B, TMT1B, TSHZ3, UBE2V1, UQCRB, USP9X, XPO1, YIPF4, ZNRF1
